Gene lists read by software from the paper's tables and supplementary files (Rummagene). Names were converted to human gene symbols, whatever the organism studied; row order is not kept.

Genes (7): CYBB, NOX1, DUOX2, NOX3, NOX5, DUOX1, NOX4
Column: fcvm-04-00038.nxml--Family_member
Caption: oxidative folding (i.e., the process of correct protein folding and disulfide bond formation, Figure **1**)  NADPH oxidase family membersNOX1NOX2NOX3NOX4NOX5DUOX1DUOX2

Paper: PMC5447053
